Paper: PMC12162099
Source: Rummagene, which extracts columns of genes from supplementary tables. Genes are given as human symbols even where the study used another organism, and not in the table's order.

Column: pgen.1011726.s005.pdf-0-Gene
Genes (6): ACTB, GUSB, MRPL19, SF3A1, PUM1, SLC25A5
